Paper: PMC5810244
Gene lists read by software from the paper's tables and supplementary files (Rummagene). Names were converted to human gene symbols, whatever the organism studied; row order is not kept.

Column: ijmm-41-04-2037.nxml--Name
Caption: at 60˚C and 15 sec at 95˚C. The pairs of primers are shown in **Table II**  Primers used in this study for reverse transcription-quantitative polymerase chain reactionGAPDH CCCATOCT4NANOGSOX2LIN28PAX6NESIL-10TGF-βIL-1αTNF-α TCCTCTCTMAP2TUJ1
Genes (9): GAPDH, IL10, LIN28A, MAP2, NANOG, NES, PAX6, POU5F1, SOX2
